Paper: PMC4970800
Source: Rummagene, which extracts columns of genes from supplementary tables. Genes are given as human symbols even where the study used another organism, and not in the table's order.

Column: pone.0159593.s002.txt--Detector
Caption: Ct values.This file gives the Ct value for each gene and patient.(TXT)  Click here for additional data file
Genes (22): EPCAM, CD36, SELL, VGLL4, CD3D, PGK1, NTNG1, IPO8, CD28, AKAP6, ZNF804B, CD38, GUSB, PIEZO2, FOXP1, AGT, KCNJ11, FTO, PPARG, PPARA, CTLA4, HFE
